Paper: PMC10590366
Gene lists read by software from the paper's tables and supplementary files (Rummagene). Names were converted to human gene symbols, whatever the organism studied; row order is not kept.

Column: 41598_2023_Article_45292.nxml--Gene
Caption: parents, grown-up children, and cell culture isolates from the same children. We used Families **1**  The families who participated in this study and the unsampled sequencing depth of each family memberGJB2MLH1HNF1BGBAPTCH1NF1SAMHD1PKD1PAX6
Genes (9): GBA1, GJB2, HNF1B, MLH1, NF1, PAX6, PKD1, PTCH1, SAMHD1
